Source: Rummagene, which extracts columns of genes from supplementary tables. Genes are given as human symbols even where the study used another organism, and not in the table's order.

Genes (9): CXCL13, CX3CL1, CCL5, CCL11, CCL8, CCL2, MIF, CXCL14, CCL20
Column: 41385_2019_225_MOESM1_ESM.docx-0-Gene
Caption: CFT073, ∆hlyA, and ∆hlyA p-hlyA (the complemented strain), exhibiting similar growth rates (Supplementary Fig. **S1a, b**)  Supplementary Materials

Paper: PMC6914670
